Source: Rummagene, which extracts columns of genes from supplementary tables. Genes are given as human symbols even where the study used another organism, and not in the table's order.

Genes (17): CCL2, CD14, CD40, CD80, CD86, IL6, MYD88, TICAM1, TLR1, TLR2, TLR3, TLR4, TLR5, TLR6, TLR7, TLR8, TLR9
Column: 41388_2022_2496_MOESM1_ESM.docx-0-Unnamed_0; 41388_2022_2496_MOESM1_ESM.docx-1-Unnamed_0
Caption: pathway in two BCBM patient cohorts. Heatmaps confirmed differential TLR activation in BCBM (Fig. **1**)  Supplementary Information

Paper: PMC9652147
